Source: Rummagene, which extracts columns of genes from supplementary tables. Genes are given as human symbols even where the study used another organism, and not in the table's order.

Genes (165): AHCY, AHSA1, AIMP2, ALYREF, ATP23, AUNIP, AURKA, AURKB, BAK1, BEND3, BIRC5, BMS1, BOP1, BUB1, BYSL, CCDC167, CCNB2, CCNE1, CCT3, CCT5, CDC20, CDC25A, CDCA2, CDCA3, CDCA5, CDCA7, CDCA8, CDK4, CENPA, CENPW, CMC2, CSK, CTPS1, DCAF13, DCTPP1, DDX39A, DEPDC1, DKC1, DNAJB11, DNAJC9, DNMT1, DONSON, DPH2, DTYMK, EBNA1BP2, EXO1, EZH2, FANCA, FEN1, FOXK2, FOXM1, GINS1, GPN1, GTPBP4, HMBS, HNRNPAB, ILF3, IRAK1, JMJD4, KDM2B, KIF18B, KIF2C, KLHDC4, LMNB2, LRP8, LRWD1, LSM2, MAD2L1, MARS1, MCM2, MCM3, MCM4, MCM6, MEAK7, MED30, MELK, MGAT4B, MIS18A, MRGBP, MRPL14, MRPL15, MRPL17, MRPS12, MRPS34, MYBL2, NCAPH, NCLN, NDC80, NOP16, NR2C2AP, NUDCD1, NUDT5, NUP62, NUP93, ORMDL2, PCNT, PDCD11, PDCD5, PDSS1, PIGU, PIP4K2C, POC1A, POLDIP2, POLR1C, POLR2H, POLR3K, POP1, PPM1G, PSMB2, PSMD13, PSMG1, PSRC1, PUS1, RAD51, RAD51AP1, RAD54L, RBM28, RCCD1, RFC4, RHBDF2, RIOK1, RIPK4, RNF187, RPIA, RRP1, RRS1, SACK1D, SKA3, SKP2, SLC19A1, SLC25A19, SLC7A5, SLX9, SMG5, SNRPA1, SRPK1, SRSF7, STIL, STIP1, STMN1, SUMO3, SUV39H1, SUV39H2, TBC1D7, TBL3, TEX30, TIMM50, TIMM8A, TMEM208, TOP1MT, TPX2, TRIP13, TSR3, TXNL4B, TYMS, UBL4A, UCK2, UQCC4, URB1, WDR12, XPO5, YARS1, YDJC, YEATS2, ZPR1
Column: DataSheet_2.xlsx-Supplementary_Table_3_MGRRGs-Supplementary_Table_3_Correlation_coefficients_of_MGRRGs_and_m7G_regulators_and_database-validation_results
Caption: Click here for additional data file

Genes (11): AIMP2, DCTPP1, GTPBP4, METTL1, MRPL15, POP1, SLC19A1, STIP1, TIMM8A, WDR4, ZPR1
Column: DataSheet_1.docx-0-Gene; DataSheet_1.docx-2-MGRRG
Caption: expression levels, with normalization to glyceraldehyde-3-phosphate dehydrogenase (GAPDH) mRNA expression as an internal control. **Supplementary Table 1**  Click here for additional data file

Genes (9): AIMP2, DCTPP1, GTPBP4, MRPL15, POP1, SLC19A1, STIP1, TIMM8A, ZPR1
Column: DataSheet_1.docx-4-MGRRG
Caption: expression levels, with normalization to glyceraldehyde-3-phosphate dehydrogenase (GAPDH) mRNA expression as an internal control. **Supplementary Table 1**  Click here for additional data file

Paper: PMC10585266
